Paper: PMC13726195
Source: Rummagene, which extracts columns of genes from supplementary tables. Genes are given as human symbols even where the study used another organism, and not in the table's order.

Column: v1.xml-Table_2-Driver_gene
Genes (13): AKT1 BRAF DMXL2 FBXW7 FGFR3 HRAS IDH1 IDH2 KRAS MAPK1 PIK3CA RHOB TP53
